Paper: PMC3804263
Gene lists read by software from the paper's tables and supplementary files (Rummagene). Names were converted to human gene symbols, whatever the organism studied; row order is not kept.

Column: v1.xml-Table_1-GeneSymbol
Genes (11): IGFBP6, KLK10, CHI3L1, ADAM10, GDF15, PRSS2, KLK11, KLK6, LGALS3BP, MIA, TGFB2

Column: v1.xml-Table_2-GeneSymbol
Genes (14): TWSG1, F11R, LGALS4, COL12A1, PCSK9, PSMC5, HSPA5, PDAP1, COL1A1, NUCLEOLIN, QPCT, GALNS, LMAN2, HSPA4L
